Gene lists read by software from the paper's tables and supplementary files (Rummagene). Names were converted to human gene symbols, whatever the organism studied; row order is not kept.

Genes (11): CD163 CD274 CD4 CD68 CD69 CD8A CEACAM8 ENTPD1 IDO1 NT5E TIGIT
Column: KONI_A_1828538_SM5382.docx-0-Supplementary_Table_S1_Antibodies_and_Staining_Conditions
Caption: Supplemental Material  Click here for additional data file

Paper: PMC7553570
